Source: Rummagene, which extracts columns of genes from supplementary tables. Genes are given as human symbols even where the study used another organism, and not in the table's order.

Genes (6): CD38 CD19 SDC1 CD22 CD44 FAS
Column: jgv-106-02161-s001.pdf-0-Specificity

Paper: PMC12500394
